Source: Rummagene, which extracts columns of genes from supplementary tables. Genes are given as human symbols even where the study used another organism, and not in the table's order.

Genes (6): DIO3, MAB21L3, DIO2, UBA7, CENPX, ACKR2
Column: 41598_2019_54528_MOESM1_ESM.docx-1-GFR-VIM

Paper: PMC6889358
